Paper: PMC12256795 (part 1 of 3)
Gene lists read by software from the paper's tables and supplementary files (Rummagene). Names were converted to human gene symbols, whatever the organism studied; row order is not kept.

Column: main.nxml-Table_1-Gene
Genes (50): AIFM1 AKR1B1 ANKRD30B ARL16 ATP2B1 BAAT BCL2L12 BRAF CAMK4 CCDC28A CDK4 DCAF13 DCLK2 DDX28 DDX41 DHX15 FAM13A GNA11 GNAI2 GPCPD1 IDH1 IL17RD KNSTRN MGAM2 NPAS1 NRAS OASL OXA1L PLK1 POLA2 PPP1R1A PTGER3 RAC1 RHOA RIPPLY3 SLC27A5 SLC39A6 SLC9A9 SMURF2 STXBP4 SWI5 TACC3 TBCK TDRD7 TMEM154 TREM1 YIPF1 ZBTB12 ZNF28 ZNF329

Column: mmc1.pdf-4-Unnamed_0; mmc7.pdf-16-Unnamed_0
Genes (26): ANKRD30B BAAT BCL2L12 BRAF CAMK4 CCDC28A DCLK2 FAM13A GNAI2 IDH1 IL17RD KNSTRN NPAS1 NRAS OASL OXA1L PLK1 POLA2 PTGER3 RAC1 RIPPLY3 SLC27A5 SLC9A9 SMURF2 TACC3 ZNF28

Column: mmc1.pdf-8-GNA11; mmc7.pdf-20-GNA11
Genes (21): AIFM1 AKR1B1 ARL16 ATP2B1 CDK4 DCAF13 DDX28 DDX41 DHX15 GPCPD1 PPP1R1A RHOA SLC39A6 SWI5 TBCK TDRD7 TMEM154 TREM1 YIPF1 ZBTB12 ZNF329

Column: mmc1.pdf-12-Gene; mmc7.pdf-24-Gene
Genes (46): AIFM1 AKR1B1 ARL16 ATP2B1 BAAT BCL2L12 BRAF CAMK4 CCDC28A CDK4 CNOT9 DCAF13 DCLK2 DDX28 DDX41 DHX15 FAM13A GNAI2 GPCPD1 IDH1 IL17RD KNSTRN NPAS1 NRAS OASL OXA1L PLK1 POLA2 PPP1R1A PTGER3 RAC1 RIPPLY3 SLC27A5 SLC39A6 SLC9A9 SMURF2 STXBP4 SWI5 TACC3 TBCK TMEM154 TREM1 YIPF1 ZBTB12 ZNF28 ZNF329

Column: mmc2.xlsx-nSMs-Gene
Genes (396): AASS ABCA2 ABCB1 ACOT11 ACSF3 ACTB ADAMTS17 ADAMTS19 ADAMTS2 ADCK2 ADCY2 ADCY7 AK9 AKT1 ALAS2 ALKBH1 ALOX12B ALPI ALS2CL AMOT AMY2B ANK3 ANKRD18B APCDD1L ARAP3 ARHGEF17 ARHGEF28 ARHGEF4 ARK2C ASAH2 ASB5 ASIC2 ASPHD1 ATP11A ATRNL1 ATXN3L AVPR1A B4GALNT3 BCAR3 BCL6B BMP4 BMS1 BRAF BRINP1 C3orf70 C8B CADM3 CALN1 CAPN11 CAPN12 CARNS1 CASQ1 CBL CCDC28A CCND1 CCNT2 CCR4 CD300LB CD44 CD5L CD86 CDH23 CDK4 CDS2 CEP135 CFAP44 CFAP46 CFAP54 CFAP91 CFB CHD7 CHGB CHRDL2 CKMT2 CLASP1 CLCA2 CLCN5 CLCN7 CLEC5A CLOCK CNOT9 COL10A1 COL23A1 COL6A5 COP1 COPA CP CPN1 CPNE5 CTCF CTNNB1 CYP2J2 DAAM2 DACT1 DCAF13 DCAF4L2 DCAF8L2 DCLK1 DCLK2 DDX51 DENND4C DEPDC4 DLX5 DMC1 DNAH6 DNAJB2 DNM2 DTX1 DTX4 EDN1 ELMO2 EOMES EPHA10 ERBB2 ERBB3 ETV6 EYS FAM124B FAM184B FARP2 FBLN5 FBXW7 FETUB FGA FHDC1 FIG4 FMO5 FNBP4 FOXA1 FOXK1 FPGT FSIP2 GALNT12 GLI1 GNA11 GNAI2 GNL3L GPA33 GPD1 GPR55 GPR83 GPRC5B GPRIN3 GRB14 GRIP1 GRM3 GUCY2F H1-5 HCAR1 HECTD1 HELZ HGS HLA-B HMG20A HNRNPL HOXD10 HRAS HRNR HS3ST4 HSPA12B HTT IKZF4 IL16 IL1RAPL2 ING1 INSRR IPO7 IQCJ-SCHIP1 IQSEC2 IRX5 ITGA10 ITGAV ITPR2 IVNS1ABP JADE2 JADE3 JPH2 KCNJ1 KCNJ5 KCNU1 KEAP1 KNSTRN KRAS KRT15 KRT17 KRT28 KRT4 LAMA1 LAMA3 LMAN2 LMTK3 LPAR4 LRP10 LRRIQ1 LRRTM1 MANEA MAP3K2 MAPK1 MAPK6 MASP1 MB21D2 MED12 MET MGAT1 MINAR1 MOS MSL3 MTCL3 MTHFD2L MTMR1 MTMR14 MTOR MUC20 MUCL3 MYCN MYT1 MYZAP NBAS NBR1 NCKAP1 NCOA7 NEDD4 NEFH NEK1 NEK10 NELL1 NEU3 NFATC1 NFE2L2 NKAP NKAPL NLRP11 NLRP2 NOS1AP NOTCH1 NPNT NR1H2 NR4A3 NRAS NUP210L NUP214 NVL NYNRIN OASL ORC1 OXA1L OXCT2 PACRG PCDH15 PCDH7 PCDHA1 PCDHA10 PCDHA12 PCDHA3 PCDHA5 PCDHA7 PCDHGA10 PCF11 PCNX2 PDE3B PDE4B PDGFRA PIEZO2 PIK3CA PIK3R2 PIP5K1C PKD1 PKD1L2 PLK1 PNLDC1 PNPT1 POLA2 POU2F2 PPIP5K1 PPL PPP3CA PRDM13 PRDX4 PRMT1 PSD PSD2 PTCHD4 PTGER3 PTGFR PTPRZ1 PWP2 RAC1 RAD23A RB1CC1 RBM6 RERE RERG RGPD2 RHBDF1 RIPPLY3 RNF214 ROBO3 ROPN1L RPH3A RRAS2 RUBCNL RUNX1 SAA1 SACS SARDH SCAPER SEMG2 SERPINA1 SERPINB9 SF1 SH3RF3 SH3TC1 SIM2 SIRPB1 SKIC2 SLC22A17 SLC24A1 SLC27A5 SLC2A3 SLC34A2 SLC35B2 SLC39A2 SLC39A5 SMARCA4 SMARCB1 SMARCC2 SNRK SOX6 SPATA2 SPINT1 SPOP SPTB SRCIN1 ST6GALNAC1 ST7 STRC SULT4A1 SUN2 TACR1 TBXT TCF23 THEMIS TIAM2 TIMP3 TJP1 TLK1 TMEM117 TMEM145 TNC TNK2 TNNI3K TNRC6A TOGARAM2 TRHDE TRIOBP TRMT44 TSHZ2 TTBK2 TTC13 TTC6 TULP3 UBASH3A UGT2A1 UGT2A2 UNC80 USH2A USP13 USP24 USP32 USP6NL VANGL2 VEGFA WARS1 WBP11 WDR64 WHR1 XKR6 YAF2 ZBTB7B ZDHHC4 ZFP36L2 ZFYVE28 ZGRF1 ZIC3 ZMYND8 ZNF329 ZNF335 ZNF345 ZNF395 ZNF516 ZNF564 ZNF578 ZNF611 ZNF728 ZSCAN22 ZSWIM3

Column: mmc2.xlsx-SMs-Gene
Genes (148): ABL1 ADAM12 ADAMTS20 ADAMTS5 ADGRB1 ADGRV1 AFF3 AGAP1 AHNAK ALDH16A1 AMIGO2 ANKS3 ANO1 ARHGAP21 ARHGAP30 ATP9A BICDL1 BLTP1 BRD10 CACNA2D2 CARMIL2 CCDC88B CD33 CDH23 CELSR3 CEP192 CFAP46 CFAP54 CHRDL2 CHST4 COL19A1 COL6A2 COPA CRMP1 CSMD1 CYRIA DCAF8L2 DCHS2 DHX38 DISC1 DISP3 DLGAP4 DNAAF3 DNAH5 DOCK8 DOK7 DOP1B DPYSL4 DTNA FAM13C FEZF1 FOXO3 FOXP2 FSIP2 FUS GALNT16 GCNA GHDC GPR39 GPRC5B GRAMD1B GRM7 GTF2IRD2 HHIPL1 HIVEP1 HOXC11 HRNR IKZF1 IRX1 JAK2 KCNC3 KCNJ5 KDM5A KIF21A KNSTRN KRT3 LPO LRP2 MAGEA6 MAML2 MANBA MCTP1 MECOM MGRN1 MLLT3 MLXIP MROH9 MTCL1 NAV2 NBR1 NLRP4 NLRP9 NOL9 NUP93 P4HA3 PAPPA2 PCDH15 PCDHA12 PCDHA3 PCDHA4 PCDHA6 PCDHA7 PCDHB11 PCDHB2 PI4KB PIEZO2 PLXNB3 POTEF PPP2R2B PRSS36 RASGRP1 RASGRP4 RFTN2 RHPN2 ROR2 RYR3 SACK1F SBF2 SBNO2 SH2D3A SHD SHROOM4 SLAMF7 SLC5A4 SLC6A3 SOWAHB SPINT1 SPTBN5 SREBF2 SRGAP3 STRC SULT1A2 TBXAS1 TENM4 TEX15 TFAP4 THBS2 TIMELESS TNN TNXB TRPV5 TSHZ3 TULP4 WNK3 XYLT1 ZFP42 ZNF142 ZNF728

Column: mmc2.xlsx-All-Gene
Genes (512): AASS ABCA4 ACACA ACP4 ACTB ADAM29 ADAMTS17 ADCY2 ADGRB1 ADGRG3 AFDN AFF1 AIFM1 AKAP13 ALG2 ALOX12B ANAPC1 ANKS3 APCDD1L AQP11 AQP12B ARAF ARC ARHGAP6 ARHGAP8 ARHGEF16 ARHGEF28 ARHGEF9 ARL16 ARL9 ASB5 ASIC2 ASIC4 ASTL ASXL1 ATG9B ATP8B4 AVPR1A BICD2 BICDL1 BMP4 BMP7 BMPER BMS1 BRAF BRCA1 BTNL9 C10orf88 C14orf39 C2CD2L C3orf70 C4B C8orf74 CA9 CAMKK2 CAPN11 CAPRIN1 CCDC28A CCDC3 CCDC57 CCDC61 CCDC66 CCL7 CCND1 CCR4 CD109 CD300LB CDA CDH15 CDH23 CDK4 CDK7 CEACAM1 CEACAM4 CEP126 CEP135 CFAP44 CFAP46 CFAP54 CFC1 CGAS CHD6 CHD7 CHGB CHKA CIITA CLCA2 CLCN3 CLDN1 CLIC6 CLOCK CLSTN2 CMPK2 CNBD1 CNKSR1 CNOT9 COIL COL13A1 COL22A1 COQ8B CRAMP1 CRMP1 CSMD2 CTAGE6 CTNNB1 CYP4F2 DACT1 DCAF13 DDX27 DEPDC4 DEPDC5 DERA DES DHX15 DIP2C DISP3 DLL4 DMC1 DNAH6 DNAH9 DNAJB2 DNM1 DPY19L2 DRC9 DSPP DST DTX1 EAF2 EBF1 EDC3 EDN1 EFHD2 EGFLAM EIF2AK4 ELOVL4 EMC1 ENTPD1 EOMES EPC2 EPHA10 EPHA8 EPO EPS15L1 EPX ERBB2 ERCC4 EREG ESR1 ETNPPL ETV6 EYS F12 FADS6 FAM124B FAM184B FAM227B FANK1 FARP2 FATE1 FBN3 FBXL16 FBXL18 FBXW7 FCRL1 FETUB FEZF1 FGA FHDC1 FMNL3 FOXA1 FOXE1 FOXQ1 FRMD8 FSIP2 FZD2 GABRQ GAS2L1 GATA3 GATA5 GBP5 GCM2 GIPC3 GLB1L GNA11 GNAI2 GPA33 GPCPD1 GPD1 GPR153 GPR173 GPR39 GPSM1 GRAMD4 GRB14 GRIK3 GRIN2D GRTP1 GSG1L GTPBP1 H2AC11 HAP1 HAS1 HAUS7 HECTD1 HELZ HESX1 HLA-B HMX3 HNRNPK HOMER1 HOXC11 HOXD13 HPCAL4 HRAS HRNR HSPA12B HSPA1L HYAL4 IBSP IDH1 IGF2R IKZF2 IKZF4 IL10RB ING1 INPP4A ITGB2 ITPKC IVL JADE2 JADE3 JCAD JMJD7-PLA2G4B JPH2 KAT8 KCNE1 KCNH8 KCNJ14 KCNJ2 KDM1A KICS2 KIF14 KIF26A KLB KLF5 KLK6 KLRC3 KNSTRN KRAS KRT15 LAMA1 LCOR LIPI LMNB2 LMTK3 LRRC37A3 LRRC42 LRRC8B LTB MANEA MAP4K1 MAPK6 MASP1 MED12 MET METTL16 MFN1 MGAT5B MLLT3 MOS MPL MROH1 MS4A1 MSL3 MSTN MTCL2 MTCL3 MTHFD2L MTMR1 MUC20 MUCL3 MYCN MYO18B MYPN MYZAP N4BP2L2 NAIP NCF4 NCKIPSD NCOA2 NCOA7 NCR3 NDUFV3 NEBL NEK10 NEU3 NFATC1 NFE2L2 NKD2 NLRP1 NLRP3 NLRP7 NOL10 NOS1AP NOTCH1 NOTCH3 NPEPPS NPNT NRAS NTRK3 NUP210L NUP214 NUP93 NXPE2 OASL OFD1 OLFM2 OLR1 OSCAR OXTR PCDH12 PCDH15 PCDHA12 PCDHA2 PCDHA5 PCDHA8 PCDHGA6 PCDHGB4 PCDHGB7 PCF11 PCNX1 PDGFRA PDS5A PEX1 PGBD5 PHF21B PHIP PIEZO2 PIK3CA PKD1L2 PKD2 PLAAT2 PLS3 PLXNB3 PLXND1 PMEPA1 POTED PPFIBP1 PPIP5K1 PPM1K PPP3CA PRAMEF12 PRDM13 PRDM8 PRDX4 PRPF31 PRR12 PRR14L PSMC1 PTCHD3 PTCHD4 PTGER3 PTPN22 PTPRF PTPRZ1 RAC1 RALGPS1 RBM15 RBMX RGPD2 RGPD3 RHOA RICTOR RPH3A RRAS2 RREB1 RRP1 RTN2 RTN4RL1 RYR1 S100Z SAA1 SACS SAG SCAMP5 SCIN SCYL2 SDC3 SELE SEMA3A SEPTIN9 SERBP1 SERPINE2 SF1 SH3RF3 SHANK2 SHD SLC12A2 SLC12A5 SLC16A8 SLC17A3 SLC22A14 SLC22A17 SLC27A4 SLC27A5 SLC30A4 SLC37A2 SLC39A2 SLC39A6 SLC5A10 SLC5A4 SLC6A20 SMARCA4 SMARCB1 SMURF2 SOWAHB SPATA2 SPATA31A1 SPATA31A3 SPDYE3 SPINT1 SPIRE2 SPOCD1 SPOP SPR SRPK2 STAG2 STAT5B STRC STS SUSD6 SV2A SWI5 SYNE2 SYT13 SYT7 SZT2 TACR1 TACR3 TAPBP TBC1D14 TBL1XR1 TBXT TENT4B TEX47 TFAP2C TFPI2 THAP7 THOP1 THSD4 TIMP3 TINAG TMC4 TMEM100 TMEM132C TMEM163 TNNI3K TNRC6A TOP2A TPCN1 TPSAB1 TPX2 TRAPPC3 TRAPPC9 TRIM42 TRIOBP TRMT44 TSHZ2 TTBK2 TTC24 TTC6 TTYH2 TULP3 TUT7 TXNRD2 UNC5B UNC80 URM1 USF3 USP13 USP18 VEPH1 VSTM4 VTN VWC2 WASF2 WDR64 YIPF1 ZBTB12 ZBTB7B ZC3H12D ZDHHC4 ZFAND2B ZFP64 ZFYVE26 ZHX1 ZMYM2 ZNF189 ZNF385D ZNF407 ZNF423 ZNF43 ZNF474 ZNF496 ZNF582 ZNF611 ZNF619 ZNF728 ZNF804B ZNF852 ZSCAN21 ZSCAN22

Column: mmc3.xlsx-nSMs-Gene
Genes (227): ABCB1 ABCC10 ABTB2 ACTB AFP AGXT AKT1 ALG10 AOX1 ARHGAP28 ARHGAP31 ARHGAP6 ARL16 ASB4 BCOR BRAF C3orf70 C8B CA4 CCBE1 CCL7 CCND1 CCR4 CDC25A CDC25C CDK11B CDK4 CDKN2A CFAP45 CFAP54 CHST8 CLYBL CNOT9 COL22A1 COX4I2 CREB5 CTNNB1 CUL1 CYP4V2 DCAF12L2 DCLK2 DDX41 DET1 DHRS2 DRC5 DYNLRB2 EEF1A1 EGFR EHBP1L1 EIF1AX ELP3 ENOX1 ERBB2 EREG ESR1 ESYT2 FAM124A FANCI FBL FETUB FGFR2 FGFR3 FOXP1 FOXQ1 GNA11 GNA13 GNAI2 GNAQ GNAS GORASP2 GPA33 H3C2 HBE1 HCN3 HLA-B HRAS HSPB8 IDH1 IDH2 IL17A IL17RD IL37 IRX2 ITPR2 JPH1 KATNB1 KCNA6 KCNIP4 KCNMB2 KCTD11 KIF26A KLF17 KLF5 KNSTRN KRAS KRT13 KRT15 KRT28 KRTAP4-6 LDHAL6A LELP1 LONRF1 LRTM2 LTN1 LYN MAP2K1 MAPK1 MAX MB21D2 MBTPS1 MECOM MED12 MFN1 MID2 MINDY3 MIPOL1 MSTN MYBL2 MYCN MYLK MYOD1 NAP1L3 NFE2L2 NRAP NRAS NTM NTNG1 NUP210L NUP93 OPCML OXA1L P4HA1 PCBP1 PCDH15 PCDHA11 PCDHB11 PIK3CA PIK3R2 PLK1 PNLDC1 POLA2 PPFIA2 PPP2R1A PPP3CA PRDX4 PRR23B PTGER3 PTPN11 PZP RAC1 RAD21 RAD23A RARS2 RAVER1 RBM39 RDH13 RERE RGS1 RGS18 RHOA RIPPLY3 RNGTT RPGR RPH3A RPP25L RRAS2 RXRA SAA1 SELL SEMG2 SENP1 SF3B1 SGCG SH2D4B SKOR1 SLC27A5 SLC5A12 SLC9A4 SMAD2 SMARCB1 SMPD4 SMURF2 SOHLH2 SOX11 SOX17 SPAM1 SPANXN2 SPEM1 SPOP SPRY1 STAT5B STAU2 STIM1 SUN3 SWI5 SYN1 SYT13 TACC3 TCEAL6 THPO TIGIT TM6SF1 TMEM154 TNFRSF10B TNFSF14 TPTE2 TRAF3IP3 TRIM48 TRIM49 TRIM49C TRPC5 TSPAN2 TTC38 TTC6 TTPA TVP23A U2AF1 WDR70 WNT10B ZBTB7B ZC3H4 ZIC4 ZNF114 ZNF276 ZNF329 ZNF382 ZNF684

Column: mmc3.xlsx-SMs-Gene
Genes (85): ADA2 AIFM1 AKR1B1 ANKRD30B ATP2B1 B3GAT1 BAAT BCL2L12 BRAF C2CD2 CAMK2G CAMK4 CCDC28A CD300LG CHRM4 CHST4 CRYBB2 CTAGE1 CTSG DCAF8L2 DIRAS2 FAM13A FAM13C FEM1A FFAR3 FGD3 FREM2 FUS GGT1 GPR153 H1-2 HOXA6 IL1B KCNJ10 KLHL22 KNSTRN KSR2 LCT LGALS4 LPAR6 LPO MAGEA10 MAGEA3 MBL2 MGRN1 MRGPRX3 MRGPRX4 MYB NEO1 NPAS1 NXNL1 OASL PCDH15 PDE3A PLD5 PRSS58 RAB40AL RBMXL2 RIMS2 RYR3 SCN3B SHD SHROOM4 SLAMF7 SLC12A9 SLC27A5 SLC9A9 SNAP47 SP140L STXBP4 TBCK TC2N TLE4 TMEM176B TNFSF15 TP53 TREM1 WDR81 WIZ WSCD2 ZC3H3 ZNF28 ZNF385B ZNF585A ZNF80

Column: mmc3.xlsx-All-Gene
Genes (360): AAR2 ABCC10 ACTB AIFM1 AKR1B1 AKT1 ALDH1A1 ALDH1A2 ANAPC4 ANO2 AOX1 AQP12B ARAF ARL16 ART1 ATP1B2 ATP6V1B2 BBOX1 BCL2L12 BCOR BRAF BTN2A1 C1QTNF1 C1orf94 C2 C3orf22 C3orf70 C8B CACNG3 CADM1 CALML3 CANT1 CAPN3 CASP3 CCBE1 CCDC28A CCDC9B CCL7 CCND1 CD300LB CDC25A CDC25C CDK4 CDK8 CDKN2A CENPB CETN1 CFAP263 CFAP54 CLASRP CLDN11 CLN6 CNKSR1 CNOT9 CNR1 COQ8B COX4I2 CREG2 CRLF2 CSTF2 CTNNB1 CTSG CUL1 CUL5 CX3CL1 DAP3 DCAF12L2 DCAF13 DCBLD1 DDX28 DDX46 DEFB112 DEPTOR DERA DHX15 DNAAF11 DNAAF3 DPY19L2 DYNLRB2 ECRG4 EEA1 EEF1A1 EGF EGFR EIF1AX ELOVL2 ELP3 ENO1 ENO3 ENOX1 EPO EREG ERGIC1 ESR1 ETNPPL F9 FAM124A FAM217B FAM81B FANCI FATE1 FBL FETUB FGFR2 FGFR3 FGGY FNTB FOXC2 FOXI2 FRS2 FYN GNA13 GNAI2 GNAS GORASP2 GOT1 GPC2 GPCPD1 GSG1L GSK3B GSS H1-2 H3C2 HBE1 HCN3 HK1 HLA-B HMG20A HOXA6 HRAS HSPB8 HTR5A IBSP IDH1 IDH2 IFITM3 IFNL1 IL17A IL33R IMPG1 ING1 IRF2BPL IRX2 ITPR2 ITPRID1 JPH1 KATNB1 KCNE1 KCNE3 KCNH8 KCNIP4 KCNMB1 KCNMB2 KCTD11 KLF5 KLK15 KLK6 KMT5C KNSTRN KRAS KRT13 KRT15 KRT25 KRT28 KRTAP4-6 LCP2 LDB2 LDHAL6A LELP1 LGALS4 LGI4 LHX9 LONRF1 LPAR6 LPL LRRC25 LRRIQ1 LRTM2 MAGEC2 MAN2B2 MAP2K1 MAP7D1 MAPK1 MAPK8IP1 MAPKAPK2 MB21D2 MECOM MED12 MFN1 MINDY3 MMAB MRPL23 MSRA MTMR11 MUC1 MUSK MYCN MYCT1 MYLK MYO1G MYOD1 NANOS3 NARS2 NAXD NEBL NETO1 NFE2L2 NIM1K NLRC4 NMBR NMT1 NPAS1 NR4A1 NR5A1 NRAP NRAS NTNG1 NTSR1 NUP210L NUP58 NXF2 NXNL1 OPCML OXA1L P4HB PABPC4 PARVG PCARE PCBP1 PCDH15 PCDHB11 PCTP PER1 PHLDA3 PHYH PI15 PIK3CA PLPPR5 PNKD PNLDC1 PPP1R1A PPP2R1A PPP2R2B PPP3CA PRDX4 PRKCQ PROSER3 PRR23B PSPC1 PTGER3 RAB37 RAB40AL RAB6C RABL2A RAC1 RAD21 RAD23A RALB RALGPS1 RAPH1 RARS2 RASL12 RBM39 RBMXL2 RFTN2 RGL3 RHBDL1 RHOA RNASEH2A RNGTT RPH3A RPP25L RRAS2 RTL5 RTP1 RXRA S100Z SAA1 SAXO5 SELE SEMG2 SEPHS1 SF3B1 SHD SHQ1 SIX3 SLC11A2 SLC16A9 SLC19A1 SLC27A5 SLC30A10 SLC39A6 SLC6A19 SLC7A6 SMAD2 SMAP2 SMARCB1 SMPD4 SMURF2 SNIP1 SOCS5 SOHLH2 SOX11 SOX17 SPAM1 SPANXN2 SPEM1 SPOP SPR SRGAP2 SS18L1 STIM1 STXBP4 SWI5 SYT10 SYT13 TBC1D22B TCF21 TDRD7 TIGD3 TIGIT TLR6 TM6SF1 TMEM154 TMEM248 TNFRSF10B TNFSF14 TNRC6A TPTE2 TREM1 TRIM11 TRIM49C TSPAN2 TTC38 TTC9 TTPA TVP23A TWF2 TXNRD2 U2AF1 URI1 USH1G VDAC3 VSTM4 WDR70 WDTC1 WNT10B XK YIPF1 ZBTB12 ZBTB37 ZBTB7B ZFAND2B ZFP64 ZNF274 ZNF329 ZNF382 ZNF551 ZNF667 ZNF695

Column: mmc4.xlsx-nSMs-Gene
Genes (744): ABCB1 ABCB5 ABCC10 ABCC4 ABCD1 ABR ABTB3 ACADS ACTB ACTN1 ADAM32 ADAMTS10 ADAMTS16 ADAMTS2 ADARB2 ADGRB3 ADGRG1 ADGRG6 ADGRL3 ADH1B ADIPOR1 ADSS1 AHR AKT1 ALDH1A1 ALDH3B2 AMBRA1 AMER1 ANGPT1 ANGPT4 ANKAR ANKRD11 AOC2 AOX1 AP2M1 APC APOBR ARHGAP28 ARHGEF16 ARHGEF25 ARID1A ARID2 ARL16 ARMC10 ARMCX3 ARPP21 ASXL3 ATG9B ATM ATP6V1H ATRX ATXN2 BAIAP3 BAP1 BCL2L11 BCL9L BCOR BMP6 BMPR1B BNC2 BPIFB2 BRAF BRCA1 BRD7 BRINP3 BSCL2 BTBD1 C11orf24 C2CD4A C3orf70 CACHD1 CACNG2 CACNG3 CANT1 CAPRIN2 CCAR2 CCDC146 CCDC166 CCDC178 CCDC34 CCDC74A CCDC90B CCND1 CCNG2 CCR7 CCSER2 CCT6B CD1A CD1E CD81 CDC25A CDC25C CDC42BPB CDH1 CDIPT CDK4 CDKN2A CDYL CEP128 CEP44 CFAP45 CFAP54 CFH CHAD CHD3 CHD4 CHST13 CHST2 CHUK CIC CKAP2 CLASP2 CLCN2 CLCN6 CLCN7 CLDN3 CLEC10A CLN6 CNOT4 CNOT9 CNTNAP2 COL15A1 COL21A1 COL22A1 COL4A1 COL4A3 COL6A3 CORIN CPQ CR1L CREBBP CRIPTO CRMP1 CRNKL1 CSF1 CSNK1A1 CTAGE15 CTDP1 CTNNAL1 CTNNB1 CTSO CUL3 CUX2 CYP26A1 CYP7B1 DACH1 DAG1 DAP3 DCAF12L2 DCLK2 DCLRE1C DCTN1 DDX17 DDX23 DDX41 DEDD2 DET1 DHX35 DICER1 DIP2C DMD DNAAF2 DNAAF3 DNAH5 DNAH9 DNAI4 DNAJC2 DNM2 DOK2 DPH1 DPP7 DPY19L4 DYNLT5 ECSIT EEF1A1 EGF EGFR EHBP1L1 EIF2B3 EIF2S3 EIF3B EIPR1 ELANE ELOC ENG EOMES EP300 EP400 EPHA10 EPHA5 ERBB2 ERBB3 ERCC2 ERLIN2 ERN1 ESR1 ESYT3 ETNK2 EVI2B EXOC7 EZHIP FAM186A FASTKD2 FBN1 FBXO46 FBXW7 FCN1 FCRL1 FDXACB1 FER1L6 FETUB FGF1 FGF3 FGFR2 FGFR3 FH FILIP1L FLNA FMO3 FMO4 FOXA2 FOXI1 FOXRED1 FRMD4B FRS3 FRYL FUS GABRE GADL1 GALNT15 GALNT17 GALNT2 GART GATA2 GBGT1 GFM2 GFPT2 GKAP1 GLB1L GLCCI1 GLP1R GLT8D2 GLYATL2 GNA11 GNA13 GNAQ GNAS GNL3L GORASP1 GPCPD1 GPR157 GPR83 GPRC5B GRIA4 GRIN3A GRM3 GRPEL2 GSDMC GSDMD GTF2H2C H3-3B H3C3 HABP2 HACL2 HAS1 HLA-B HMCN1 HNF1B HNRNPA2B1 HOXA11 HOXD12 HPCAL1 HRAS HSF2 HSPA14 HTR1A HTR3C HYCC2 HYDIN IARS1 IARS2 ICE1 IDH1 IDH2 IGSF21 IL17RD IL37 ING1 INMT IPO13 IPO4 IRAK2 IREB2 IRF9 ITGB4 ITLN1 JAG2 JAK1 JAML JPH1 JPT1 KANSL1 KBTBD11 KBTBD3 KCNC2 KCNE3 KCNJ8 KCNT2 KDM4B KDM5A KDM6A KDR KEAP1 KIAA1958 KIF11 KIF26B KIRREL2 KIT KL KLF5 KLHDC10 KLHL27 KLHL29 KNG1 KNSTRN KRAS KRT13 KRT2 KRT6C KRTAP4-6 LCOR LDOC1 LGSN LHFPL1 LHX4 LIG1 LINGO4 LLGL1 LONP2 LONRF1 LPCAT2 LRP12 LRP1B LRPPRC LRRC3B LRRC55 LRRC8D LRRIQ3 LRTM3 LTN1 LY75-CD302 LYN MADCAM1 MAGEA12 MAGEC1 MAP2K1 MAP3K21 MAPK1 MAPK14 MARK2 MB21D2 MCM6 MECOM MED12 MELK MELTF MEP1A MET METAP1 METTL14 MEX3C MEX3D MGST3 MIIP MME MORC2 MPHOSPH8 MROH2B MROH7 MROH9 MRPS30 MSTN MSX1 MTCL2 MTF1 MTHFD2L MTMR2 MTOR MTUS2 MUC1 MUC13 MUC16 MUC5B MUSK MXRA5 MYC MYCN MYCT1 MYG1 MYLK MYO10 MYO5A MYO7B MYO9A MYOCD NAAA NAALADL1 NADK2 NAP1L3 NCKAP5 NCKIPSD NCOA4 NCR1 NDE1 NFE2L2 NLN NLRP4 NOL4 NOMO1 NPAS3 NPC1 NPEPPS NPRL2 NRAP NRAS NRIP1 NSA2 NT5M NTRK3 NTSR2 NUMA1 NUP210L NUP93 NWD1 OAF OAZ1 ODAD2 OSGEPL1 OXA1L P2RX3 PAQR7 PCBP1 PCDH18 PCDHA2 PCDHB2 PCDHGA1 PCDHGB4 PCF11 PCSK5 PDCL PDE1C PDE7A PDE8A PDGFRA PDIA6 PDS5B PER1 PER3 PEX11B PFKFB3 PHF20L1 PIGX PIK3CA PIK3R1 PIK3R2 PIWIL2 PKD1L2 PKHD1L1 PKLR PLA2G6 PLBD2 PLCL2 PLEKHG2 PLEKHG4B PLIN2 PLIN4 PLK2 PLK3 PLXNA2 PLXNA3 PLXNB2 PLXND1 PNMA8A POF1B POLA2 POU3F2 POU3F3 POU6F1 PPP1R13L PPP2R1A PPP2R5A PPP6C PPWD1 PRCC PRKG2 PRKN PRUNE2 PTEN PTGDR PTPN11 PTPN22 PTPN4 PTPRE PXDNL PYCR3 QRICH2 QSER1 RABEPK RAC1 RAD21 RAD23B RAD9B RAE1 RAF1 RAP1GDS1 RARS2 RASA1 RBM15 RBM39 RBM5 RERE RFC2 RFPL3 RGPD4 RHOB RHOXF2B RIMBP2 RIMS2 RIMS3 RIPPLY3 RNF181 RNF207 RNF40 ROBO1 ROPN1L RP1 RPAIN RPGRIP1 RPL10 RPS6KA2 RPTOR RRAS2 RSPO3 RTN4 RTP1 RUBCNL RXRA RYR3 SACK1A SACK1E SACK1H SALL1 SAMD11 SAMHD1 SASH1 SCAND3 SCAP SCARA5 SCG2 SCN2A SCN7A SCUBE1 SDCCAG8 SELL SEMG2 SERPINB3 SETBP1 SF1 SF3B1 SFMBT1 SFMBT2 SH2B2 SIPA1L3 SKIC3 SKOR1 SLA SLC10A6 SLC12A5 SLC15A4 SLC16A9 SLC22A1 SLC25A36 SLC27A5 SLC35B1 SLC35G2 SLC3A2 SLC5A11 SLC9D1 SLCO4C1 SLFN11 SLIT2 SLIT3 SMAD4 SMARCA4 SMC1B SMPD4 SMUG1 SMURF2 SNRPA1 SNRPD3 SNX13 SNX7 SOCS7 SOHLH2 SOS1 SOWAHB SOX17 SOX6 SPAG16 SPAG17 SPOP SPRY1 SPTLC3 SRCAP SRPK1 SRRT ST3GAL2 STAG2 STIM1 STRC STX16 SUSD1 SUV39H2 SV2B SWI5 SYCE1 SYMPK SYN1 SYNE3 SYNRG SYT1 SYT13 SYT16 TACC3 TACR1 TADA2B TAF1 TBC1D12 TBC1D4 TBC1D5 TBC1D7 TBC1D8B TBC1D9B TBCB TCAF1 TCEA2 TDRD7 TDRP TEAD4 TEK TESMIN TGFB1 THSD7B TIMM17B TJP1 TLE1 TMC7 TMEM130 TMEM154 TMEM182 TMEM200A TP53 TP63 TRAF2 TRAK2 TRAPPC9 TREML2 TRIM49C TRPC5 TRRAP TSEN15 TSHZ3 TSPAN10 TTC14 TTC9 TTLL11 TTN TTR TTYH1 TUBG1 TUSC3 TWF2 U2AF1 U2SURP UBE3A UBP1 UBR5 ULK1 UNC5B USP24 USP34 VCP VEGFB VHL VIRMA VPS18 VPS33A VPS35L VWA5A WASHC2C WDFY3 WDR36 WDR46 WDR86 XIRP2 YIPF1 ZBTB16 ZBTB7B ZCWPW2 ZDHHC4 ZFAND2B ZFC3H1 ZFPM2 ZFYVE27 ZFYVE9 ZHX3 ZKSCAN3 ZMAT1 ZMYM6 ZNF165 ZNF19 ZNF208 ZNF223 ZNF226 ZNF251 ZNF276 ZNF324B ZNF33B ZNF345 ZNF45 ZNF473 ZNF534 ZNF560 ZNF578 ZNF585B ZNF589 ZNF615 ZNF695 ZNF728 ZNF737 ZNF768 ZNF804B ZNF862 ZNF98

Column: mmc4.xlsx-SMs-Gene
Genes (157): A1CF AAAS ADAMDEC1 ADRA1A AIFM1 AJAP1 AKR1B1 ALG13 ANAPC1 ANKRD30B ARC ARHGEF28 ARMH4 ASXL1 ATP2B1 BAAT BCL2L12 BRAF BRINP1 BRINP3 C6 CACNA1C CACNA2D3 CAMK4 CCDC141 CCDC28A CCNB1 CCNB3 CCR3 CFAP57 CFAP61 CFAP65 CHST4 CNKSR1 CNR1 CNTNAP2 CNTNAP3 COL15A1 CRYAB CTAGE1 CWC22 CYP26B1 DCAF13 DCAF8L2 DCC DNAAF3 DRD2 DSC1 DSE DYRK1B EIF3E ERBB2 ERICH3 FAM13A FCRL3 FERMT3 GCC1 GGTLC2 GP1BA GRIK3 GRIN2A GRIN3A HNF4A HTR2C IFNL1 IMPG1 KCNH5 KCNH8 KLHL4 KNSTRN KRAS KSR2 L1TD1 LEPR LGSN LOXL3 LPAR6 LPO LRP1B MAGEA10 MAPK8 MARCO MB21D2 MCTP1 MCTP2 MDFIC MICAL2 MOG MSI1 MXRA5 NCKAP1 NEO1 NPAS1 NRDC NT5C1B NUMBL OASL OCA2 OGFRL1 OTOP2 PCBP3 PCDHA10 PCDHGA4 PDE1A PDE3A PDZD8 PHLDB2 PLB1 POLR1G POMK PTPN9 PXDNL RCN1 RFTN2 RIMS2 RIPPLY2 RPP21 RPS6KA6 RYR3 SBK1 SEMA6D SHANK2 SHROOM4 SLC12A5 SLC27A5 SLC9A9 SLCO4A1 SOX5 SPANXD STXBP4 SULT1C3 TBC1D24 TBCK TC2N TENM1 TENM3 TMEM131 TMPRSS15 TP53 TRAF3IP3 TREM1 TREML4 TTC23L UGT3A2 VIP WDR17 XIRP2 XYLT1 ZFP28 ZNF189 ZNF268 ZNF28 ZNF385B ZNF423 ZNF804A ZNF845 ZPLD1

Column: mmc4.xlsx-All-Gene
Genes (887): AARS2 ABCA13 ABCB1 ABCB5 ABCC10 ABCC4 ABCC6 ABR ABTB3 ACACB ACADS ACAP3 ACD ACTB ACTN1 ADAMDEC1 ADAMTS16 ADCY5 ADCY7 ADGRB3 ADGRG1 ADGRG6 ADGRL3 ADH1B ADIPOR1 ADSS1 AFAP1L1 AHR AIFM1 AJAP1 AKR1B1 AKT1 ALDH1A1 ALDH3B2 AMBRA1 AMDHD2 AMER1 ANAPC1 ANAPC4 ANGPT4 ANKAR ANKRD11 AOC2 AOX1 AP1B1 AP2A1 APC APLP2 APOB APOBR AR ARAF ARHGAP28 ARHGEF16 ARHGEF25 ARID1A ARID2 ARL16 ARMCX3 ARMH4 ARPP21 ARRDC4 ASH1L ASXL1 ASXL2 ASXL3 ATG9B ATM ATP2B1 ATP6V1H ATP8B4 ATRX ATXN2 B4GALT1 BAIAP3 BAP1 BCL2L11 BCL2L12 BCL9L BCOR BMP6 BNC2 BPI BRAF BRCA1 BRD7 BRINP1 BRINP3 BSCL2 BTBD1 BTN3A1 C11orf24 C16orf96 C2orf69 C3orf70 CACNA2D3 CACNG2 CACNG3 CAMK4 CANT1 CAPRIN2 CARD19 CAVIN3 CCAR2 CCDC134 CCDC166 CCDC178 CCDC28A CCDC74A CCDC90B CCDC93 CCND1 CCNG2 CCNP CCSER2 CD1A CD1E CD300LB CD40 CD81 CDADC1 CDC25A CDC25C CDC42BPB CDH1 CDH12 CDH24 CDK4 CDKN2A CDYL CEP128 CFAP263 CFAP54 CFAP65 CFB CFH CHD4 CHST13 CHST2 CHUK CIC CKAP2 CLASP2 CLCN6 CLCN7 CLN6 CNGA4 CNKSR1 CNOT4 CNOT9 CNTNAP2 COG3 COL15A1 COL18A1 COL21A1 COL22A1 COL25A1 COL4A1 COL4A3 COL6A3 CORIN CPQ CR1L CREBBP CRLF2 CRMP1 CRNKL1 CRY2 CRYAB CSNK1A1 CTAGE1 CTAGE15 CTDP1 CTNNAL1 CTNNB1 CUL3 CWC22 CYP7B1 DAB2 DAP3 DBF4 DCAF12L2 DCAF13 DCAF4L2 DCAF5 DCLK2 DCLRE1C DCTN1 DDX17 DDX23 DDX28 DDX41 DEDD2 DHX15 DHX35 DIAPH3 DICER1 DIP2C DMD DNAAF2 DNAAF3 DNAH5 DNAI4 DNAJC2 DNM2 DPP3 DPP7 DPP9 DPY19L4 DPYSL5 DSC1 DUS1L DVL2 DYNLT5 DYRK1B ECPAS ECSIT EDC3 EEF1A1 EGF EGFR EHBP1L1 EHD2 EHMT2 EIF2B3 EIF2S3 EIF3B EIPR1 ELANE ELOC ENG ENGASE ENO1 EOMES EP300 EP400 EPHA5 EPHB4 ERBB2 ERBB3 ERCC2 ERGIC1 ERICH3 ERV3-1 ESRP1 ESYT3 ETNK2 EVI2B EXOC7 EZHIP FAM13A FAM186A FASTKD2 FBXO46 FBXW7 FCN1 FDXACB1 FETUB FGF1 FGF3 FGFR2 FGFR3 FGGY FH FILIP1L FLG FLNA FMO3 FMO4 FOXA2 FOXK2 FOXN4 FOXRED1 FRMD7 FRS3 FRYL FUCA2 GAB3 GABRE GADL1 GALNT15 GALNT2 GAREM1 GART GATA2 GFRA2 GGTLC2 GKAP1 GLB1L GLCCI1 GLP1R GLT8D2 GLYATL2 GNA11 GNA13 GNAI2 GNAQ GNAS GORASP1 GOT1 GP1BA GPA33 GPAA1 GPALPP1 GPCPD1 GPR151 GPR157 GPRC5B GRM3 GSDMC GSDMD GSK3B GTF2H2C GTF3C5 GUK1 GULP1 H2AP H3-3B H3C3 HABP2 HACL2 HARS2 HAS1 HCAR2 HDX HEATR6 HHLA2 HLA-B HMCN1 HNF1B HNRNPA2B1 HOXA10 HOXA11 HOXC11 HOXD3 HPCAL1 HRAS HS3ST2 HSF2 HSPA14 HTR1A HTT HYCC2 HYDIN ICE1 IDH1 IDH2 IGSF21 IL17RD IL37 ILF2 IMPA1 ING1 INMT INSYN2A IPO13 IPO4 IRAK2 IREB2 IRF9 ITGA11 IVL JADE3 JAG2 JAK1 JAML JKAMP JPH1 JPT1 KBTBD11 KBTBD3 KCNC2 KCNE3 KCNH5 KCNJ8 KCNK3 KCNT2 KDM3B KDM4B KDM6A KDR KEAP1 KIAA0930 KIF26B KIT KITLG KL KLF5 KLHDC10 KLHL27 KNG1 KNSTRN KRAS KRT13 KRT4 KRTAP4-6 KSR1 L3MBTL1 LANCL3 LARP4 LCOR LDOC1 LGSN LHFPL1 LHX4 LIG1 LINGO4 LLGL1 LMAN2 LONP2 LONRF1 LOXL3 LPAR6 LPCAT2 LPIN1 LPL LRP12 LRP1B LRRC55 LRRC8D LRRIQ3 LRRN4 LRTM3 LTN1 LY75-CD302 LYN MADCAM1 MAFK MAGEA12 MAGEC1 MAP2K1 MAP7D1 MAPK1 MAPK14 MAPKAPK2 MARK2 MB21D2 MCL1 MCM6 MECOM MED12 MELK MEP1A MET METAP1 METTL14 MGST3 MIB2 MICAL2 MIIP MKI67 MLH1 MMP21 MMRN2 MOG MORC2 MPHOSPH8 MRAP MROH2B MROH9 MRPS30 MRTFA MSI1 MSX1 MTCL2 MTF1 MTHFD2L MTMR2 MTOR MUC1 MUC13 MUC16 MUC5B MUSK MXRA5 MYC MYCBP2 MYCN MYCT1 MYG1 MYLK MYO10 MYO18B MYO1G MYO5A MYO7B MYO9A MYOCD NAAA NADK2 NAP1L3 NARS2 NCKAP1 NCKAP5 NCOA4 NCR1 NDE1 NDUFA10 NEK10 NEO1 NF2 NFE2L2 NKD1 NLN NOXRED1 NPAS1 NPC1 NPEPPS NPRL2 NRAP NRAS NRDC NRG1 NRIP1 NSA2 NT5DC3 NT5M NTRK3 NUMA1 NUMBL NUP210L NUP93 OAF OASL OAZ1 OCA2 OSGEPL1 OTOP2 OXA1L P2RX3 PAQR7 PAQR8 PCBP1 PCBP3 PCDH18 PCDHA2 PCDHGA12 PCDHGB4 PCF11 PCSK5 PDE1C PDE3A PDE7A PDGFRB PDPK1 PDS5B PELP1 PER1 PER3 PES1 PEX11B PFKFB3 PGK1 PGLYRP4 PHF23 PHLDB2 PIGX PIK3CA PIK3R1 PIK3R2 PIWIL2 PKD1L2 PKHD1L1 PKLR PLA2G6 PLB1 PLBD2 PLCG2 PLCL2 PLEKHG1 PLEKHG4B PLIN2 PLIN4 PLK3 PLOD3 PLXNA3 PLXNB2 PLXND1 PNLDC1 PNMA8A PNN POLA2 POLR1G POU3F1 POU3F3 POU6F1 PPL PPP1R1A PPP2R1A PPP2R5A PPP6C PPWD1 PREX2 PRKG2 PROSER3 PRSS1 PRSS22 PSME4 PTEN PTGDR PTGR3 PTH1R PTPN11 PTPN22 PTPN4 PTPRE PXDNL PYCR3 QRICH2 QSER1 RABEPK RAC1 RAD21 RAD9B RAF1 RAP1GDS1 RAPGEF5 RARS2 RASA1 RASIP1 RASSF4 RBM15 RBM39 RBM5 RCN1 REN RERE RET REXO1 RFC2 RFPL3 RFTN2 RGPD4 RHOA RHOB RHOXF2B RIMS2 RIMS3 RIPPLY3 RNF182 RNF19B RNF40 ROBO1 ROPN1L RPAIN RPGRIP1 RPL10 RPP21 RRAS2 RRBP1 RSPO3 RTN4 RUBCNL RXRA RYR3 SACK1A SACK1E SACK1H SALL1 SAMD11 SAMD9L SAMHD1 SASH1 SCAP SCN7A SCRIB SCUBE1 SCYL3 SDCCAG8 SEC14L1 SEMA4B SEMA6D SEMG2 SERPINB3 SF1 SF3B1 SF3B2 SFMBT1 SFMBT2 SHANK1 SHBG SHQ1 SHROOM4 SIPA1L3 SIRPA SKIC3 SLA SLC10A6 SLC12A2 SLC12A5 SLC16A9 SLC25A36 SLC27A5 SLC2A13 SLC30A10 SLC35B1 SLC35G2 SLC3A2 SLC4A10 SLC5A11 SLC9D1 SLFN11 SMAD4 SMARCA4 SMC1B SMPD4 SMTNL1 SMUG1 SMURF2 SNRPA1 SNRPD3 SNUPN SNX7 SOCS7 SOHLH2 SORBS2 SOS1 SOX17 SP8 SPAG16 SPAG17 SPATA31D1 SPOP SPRY1 SPTLC3 SRCAP SREBF1 SRPK1 SRRT STAG2 STAT3 STIM1 STK36 STRIP1 STX16 SUSD1 SUV39H2 SWI5 SYCE1 SYMPK SYN1 SYNE3 SYNPO2 SYNRG SYT13 SYT16 TACC3 TACR1 TAF1 TBC1D12 TBC1D24 TBC1D5 TBC1D7 TBC1D9B TBCB TBCK TC2N TCEA2 TCHH TDRD7 TDRP TEAD4 TGFB1 TGFBRAP1 THSD7B TIMM17B TIMM8A TJP1 TLE1 TMC1 TMEM102 TMEM130 TMEM132C TMEM147 TMEM154 TMEM182 TMEM200A TMEM59 TMEM59L TMPRSS15 TNFAIP2 TNFRSF10A TP53 TP73 TPRN TRAF2 TRAF3IP3 TRAIP TRAPPC6A TRHDE TRIB3 TRIM15 TRIM49C TRPC4 TRRAP TSEN15 TSHZ3 TSPAN10 TTC14 TTC23L TTC3 TTC31 TTC7A TTLL11 TTLL13 TTN TTR TTYH1 TUBB6 TUBG1 TWF2 U2AF1 U2SURP UBE3A UBR5 UGT3A2 USP24 USP34 VARS2 VCP VEGFB VHL VIRMA VPS16 VPS18 VPS35L VWA5A WASHC2C WDFY3 WDR36 WDR46 WDR47 WDR86 XIRP2 YBEY YIPF1 YLPM1 ZBTB12 ZBTB16 ZBTB48 ZBTB7B ZBTB7C ZC3H3 ZDHHC4 ZFAND2B ZFC3H1 ZFP41 ZFPM2 ZFYVE27 ZFYVE9 ZHX3 ZKSCAN3 ZMAT1 ZNF189 ZNF208 ZNF223 ZNF226 ZNF251 ZNF276 ZNF324B ZNF345 ZNF407 ZNF417 ZNF423 ZNF45 ZNF496 ZNF516 ZNF528 ZNF534 ZNF536 ZNF560 ZNF578 ZNF585B ZNF589 ZNF669 ZNF695 ZNF728 ZNF737 ZNF768 ZNF786 ZNF790 ZNF804B ZNF835 ZNF845 ZNF862 ZNF98 ZNFX1
